Paper: PMC12322284
Gene lists read by software from the paper's tables and supplementary files (Rummagene). Names were converted to human gene symbols, whatever the organism studied; row order is not kept.

Column: 12276_2025_Article_1487.nxml-Table_2-Targets_for_druggable_vulnerabilities
Genes (28): FYN, CALHM2, METTL16, PLK4, DHCR7, WRN, TRAF3, APLNR, PRMT5, HNRNPU, PKMYT1, GPT2, RNASEH2B, CIP2A, AMD1, SHOC2, SEC31A, PTPN2, KEAP1, BATF3, CDK6, NGRN, PSTK, ADAR, PRODH2, EGFR, SETDB1, ASNS
